Paper: PMC10861726
Source: Rummagene, which extracts columns of genes from supplementary tables. Genes are given as human symbols even where the study used another organism, and not in the table's order.

Column: 432_2024_Article_5606.nxml-Table_1-Gene
Genes (7): APOH, GAPDH, MSX1, OLR1, PDGFA, S100A4, SERPINA5
